Paper: PMC2824617
Gene lists read by software from the paper's tables and supplementary files (Rummagene). Names were converted to human gene symbols, whatever the organism studied; row order is not kept.

Column: v1.xml-Table_1-Symbol
Genes (8): ANK3, BDNF, CACNA1C, DAOA, DGKH, DISC1, SLC6A3, TPH2
